Paper: PMC5818173
Source: Rummagene, which extracts columns of genes from supplementary tables. Genes are given as human symbols even where the study used another organism, and not in the table's order.

Column: supp_RA117.000698_133519_1_supp_42997_p1bs8z.xlsx-NKcell_killing__genes-GENE
Caption: Supporting Information
Genes (117): FASLG HLA-C IFNA14 CD48 CASP3 TNF PIK3CG TNFRSF10C KIR2DS4 NFATC2 FCGR3B LCK PIK3CA PIK3CB RAF1 KLRC2 KIR2DL1 ITGAL ICAM2 TNFRSF10D PTK2B IFNAR1 ULBP1 NCR3 SH2D1B KLRC4-KLRK1 IFNGR1 PIK3CD IFNAR2 RAC3 SOS1 PRF1 RAC2 ICAM1 IFNA21 CSF2 LCP2 SOS2 IFNA17 TNFRSF10A PRKCA KLRD1 PIK3R2 TYROBP ZAP70 PTPN11 HCST ULBP2 IFNG FCGR3A PTPN6 CD247 HLA-B PIK3R5 SHC2 TNFRSF10B HLA-A BID HLA-G GRB2 KRAS MAPK3 NCR2 PPP3CC IFNGR2 NCR1 KIR3DL1 MICB IFNA7 KIR3DL2 RAC1 NRAS SHC1 LAT MAP2K2 HLA-E GZMB FCER1G SHC4 ULBP3 VAV2 PPP3R1 MAP2K1 FAS SHC3 SH2D1A TNFSF10 PPP3CA KLRK1 PLCG2 BRAF CD244 PPP3R2 MAPK1 KLRC1 PLCG1 SYK PPP3CB PRKCG NFATC1 ITGB2 ARAF KIR2DL4 VAV1 FYN PIK3R1 IFNA8 VAV3 PRKCB MICA KLRC3 SH3BP2 PIK3R3 KIR2DL3 PAK1 RAET1E HRAS
